Source: Rummagene, which extracts columns of genes from supplementary tables. Genes are given as human symbols even where the study used another organism, and not in the table's order.

Genes (5): CCR7, CD14, CD80, CD83, CD86
Column: 12906_2020_Article_3146.nxml--Cell_surface_markers
Caption: cell surface markers of DC after 24 h, the percentages of CD14, CD11c, HLA-DR, CD8**3**  Flow cytometry analysis of dendritic cells. DCs surface markers expression after stimulation with different inducers including BSEOPositive control LPSCD14CD11cHLA-DRCD83CD80CD86CCR7

Paper: PMC7678202
